Paper: PMC13606551
Gene lists read by software from the paper's tables and supplementary files (Rummagene). Names were converted to human gene symbols, whatever the organism studied; row order is not kept.

Column: v1.xml-Table_1-Gene_Symbol
Genes (6): SOD2, TNNI1, APOE, CKM, TNNC1, MSTN
